Paper: PMC6325753
Gene lists read by software from the paper's tables and supplementary files (Rummagene). Names were converted to human gene symbols, whatever the organism studied; row order is not kept.

Column: 13041_2018_423_MOESM2_ESM.xlsx-Knockout-Unnamed_1
Caption: Vehicle-treated VPA-exposed mice (n = 5) exhibited the differential expression of 5644 genes (**2**)  Table S2. Each atlas application score from BaseSpace. Each individual tab represents Disease, Pharmaco, and Knockout atlas application. (a) Disease atlas application score. (b) Pharmaco atlas application score. (c) Knockout atlas application score. From BaseSpace. (XLSX 59 kb)
Genes (40): ARID1B, PRKG1, HSD17B4, ABCC5, SH2B3, CLPP, DGAT2, MMP10, FZD3, RING1, GJA1, ATF4, PRMT5, S1PR2, TLR5, GJB6, SOD2, NLRC4, GAP43, GALT, GATA5, FIGLA, TRAF3IP2, ZIC3, KLF13, HIVEP2, PDSS2, GJB1, PERP, MGMT, EIF2AK1, STAR, DDX25, HSF4, LHX2, SCGB1A1, CLCN1, PNPLA2, DES, MSTN
